Gene lists read by software from the paper's tables and supplementary files (Rummagene). Names were converted to human gene symbols, whatever the organism studied; row order is not kept.

Genes (7): CIAO1, DDB1, MMS19, POLE2, POLE3, POLE4, POLR2B
Column: v1.xml-Table_1-Gene_Name

Paper: PMC4917431
